Paper: PMC10609567
Source: Rummagene, which extracts columns of genes from supplementary tables. Genes are given as human symbols even where the study used another organism, and not in the table's order.

Column: molecules-28-07033.nxml--Type_of_Mucin
Caption: Here, some clinical treatment strategies based on mucin-targeted cancers are summarized and listed in **Table 1**  Clinical treatment strategies based on mucin-targeted cancersSecreted mucinsMUC5ACMUC5BMUC6MUC19MUC7MUC9Transmembrane mucinsMUC3AMUC4MUC12MUC13MUC16MUC17
Genes (11): MUC7 MUC19 MUC4 MUC13 MUC16 MUC17 MUC3A MUC5AC MUC6 MUC5B MUC12
